Paper: PMC10204281
Source: Rummagene, which extracts columns of genes from supplementary tables. Genes are given as human symbols even where the study used another organism, and not in the table's order.

Column: mmc1.pdf-7-Unnamed_0
Caption: Multimedia component 1
Genes (21): C5, MIEN1, POLR3G, C2, CD82, PLAC8, C6, POLR3H, CNOT11, C7, C12orf57, TBL1XR1, POLR3F, POLR3E, C3, SUPT20H, C4A, BBS9, NUCLEOLIN, C9, CKLF
